Paper: PMC11345917
Source: Rummagene, which extracts columns of genes from supplementary tables. Genes are given as human symbols even where the study used another organism, and not in the table's order.

Column: main.nxml-Table_1-Short_name
Genes (17): ADIPOQ, BDNF, BTC, CNTF, EGF, EPO, EREG, FGF4, FGF7, HGF, IL2, IL4, LEP, LIF, MB, TNFSF13B, VEGFD
